Source: Rummagene, which extracts columns of genes from supplementary tables. Genes are given as human symbols even where the study used another organism, and not in the table's order.

Genes (11): CD274, CD276, CD47, CD69, CD74, GAPDH, ICAM1, IDO1, MCAM, NT5E, PVR
Column: 12967_2024_Article_5069.nxml-Table_1-Genes

Paper: PMC10936085
